Paper: PMC13339248
Source: Rummagene, which extracts columns of genes from supplementary tables. Genes are given as human symbols even where the study used another organism, and not in the table's order.

Column: v1.xml-TABLE_1-Gene; v2.xml-TABLE_1-Gene
Genes (12): ATP1A3 FOXG1 GNAO1 GRIN1 GRIN2A GRIN2B KCNQ2 MECP2 SCN1A SCN2A SCN8A SLC2A1

Column: v1.xml-TABLE_3-Genetic_disorder; v2.xml-TABLE_3-Genetic_disorder
Genes (5): ARX CDKL5 FOXG1 GRIN1 STXBP1

Column: MDC3-9999-0-s005.docx-0-Supplementary_table_2_List_of_genes_associated_with_epilepsy_and_movement_disorders_across_reviewed_studies_1; MDC3-13-2328-s005.docx-0-Supplementary_table_2_List_of_genes_associated_with_epilepsy_and_movement_disorders_across_reviewed_studies_1
Genes (228): AARS1 AARS2 ABAT ACBD6 ACTL6B ADSL ALDH5A1 ALDH7A1 ALG13 ANXA11 AP3B2 AP4B1 AP4M1 ARHGEF9 ARV1 ARX ASAH1 ASL ASNS ASPA ATP1A2 ATP1A3 ATP6V0A1 BRAT1 BSCL2 CACNA1A CACNA1B CACNA1E CACNA2D1 CACNA2D2 CAD CAMK2A CAMK2B CARS2 CDKL5 CELF2 CHD2 CLN5 COL4A1 COL4A2 CSTB CTNNB1 CUX2 CWF19L1 DARS2 DHDDS DLAT DLD DLG4 DNAJC6 DNM1 DNM1L EARS2 ECHS1 EEF1A2 EHMT1 ELFN1 EPG5 EPM2A FARS2 FBXO28 FGF12 FOLR1 FOXG1 FRRS1L GABBR2 GABRA1 GABRA2 GABRA5 GABRB1 GABRB2 GABRB3 GABRG2 GAD1 GAMT GNAO1 GNB1 GOSR2 GRIA2 GRIA3 GRIA4 GRIN1 GRIN2A GRIN2B GRIN2D GRN GUF1 HACE1 HARS2 HCN1 HDAC4 HDAC8 HECW2 HIBCH HNRNPH2 HNRNPU HTT HUWE1 IQSEC2 IRF2BPL JMJD1C KCNA1 KCNA2 KCNB1 KCNC1 KCNC2 KCND3 KCNJ10 KCNMA1 KCNQ2 KCNQ3 KCNT1 KCTD7 KDM5C KIF4B KMT2C LARS2 LGI1 MAP2K1 MAST3 MBD5 MDH2 MECP2 MED13 MED23 MEF2C MEIS2 MFF MIPEP MOGS MT-ND5 NAA10 NAPB NARS2 NEXMIF NGLY1 NONO NPC1 NR4A2 NRROS NTNG1 NTRK2 NUS1 PACS2 PAFAH1B1 PCDH12 PCDH19 PDE10A PDHA1 PDHB PDHX PDK3 PDP1 PI4K2A PIEZO2 PIGA PIGN PIGP PIGQ PIGS PIGV PLEKHG2 PLPBP PMM2 PNPO POLG PPP2R1A PPP2R5D PPP3CA PRICKLE1 PRRT2 PURA RARS2 RHOBTB2 RRN3 SATB1 SCN1A SCN1B SCN2A SCN3A SCN8A SCN9A SETBP1 SETD5 SLC13A5 SLC16A2 SLC1A2 SLC25A22 SLC2A1 SLC32A1 SLC35A2 SLC38A3 SLC6A1 SLC9A6 SMC1A SNAP25 SPTAN1 SRI ST3GAL3 ST3GAL5 STXBP1 SYNGAP1 SYNJ1 SZT2 TARS2 TBC1D24 TBCD TBL1XR1 TCF4 TK2 TMEM63B TPP1 TRAK1 TWNK UBA5 UBE3A UFSP2 UGDH UGP2 VAMP2 VARS2 WARS2 WDR45 WWOX YIF1B YWHAG ZEB2 ZNF142

Column: MDC3-9999-0-s005.docx-0-Supplementary_table_2_List_of_genes_associated_with_epilepsy_and_movement_disorders_across_reviewed_studies_3; MDC3-13-2328-s005.docx-0-Supplementary_table_2_List_of_genes_associated_with_epilepsy_and_movement_disorders_across_reviewed_studies_3
Genes (153): AARS2 ADSL ALDH1A2 ALDH5A1 ALDH7A1 ALG13 AP3B2 AP4B1 AP4E1 AP4M1 ARHGEF9 ARX ASNS ASPA ATP1A2 ATP1A3 BRAT1 CACNA1A CACNA1E CACNA2D2 CAMK2A CAMK2B CDKL5 CHD2 CLN5 COL4A1 COL4A2 CSTB CTNNB1 DARS2 DLAT DLD DNM1 DNM1L EARS2 EHMT1 EPG5 EPM2A FARS2 FGF12 FOXG1 FRRS1L GABBR2 GABRA1 GABRA2 GABRB2 GABRB3 GABRG2 GNAO1 GNB1 GRIA2 GRIA4 GRIN1 GRIN2A GRIN2B GRIN2D HARS2 HNRNPU HUWE1 IQSEC2 KCNA2 KCNB1 KCNC1 KCNMA1 KCNQ2 KCNQ3 KCNT1 KCTD7 KDM5C KMT2C LARS2 MAP2K1 MBD5 MECP2 MED13 MED23 MEF2C MFF MIPEP MT-ND5 NARS2 NEXMIF NHLRC1 NONO NPC1 NRROS NTRK2 PACS2 PAFAH1B1 PCDH12 PCDH19 PDE10A PDHA1 PDHB PDHX PDK3 PDP1 PIGA PIGN PIGQ PIGS PIGV PLCB1 PLEKHG2 PLPBP PMM2 PNPO POLG PPP2R1A PPP3CA PRICKLE1 PRRT2 PURA RHOBTB2 SATB1 SCN1A SCN1B SCN2A SCN3A SCN8A SCN9A SETBP1 SETD5 SLC13A5 SLC16A2 SLC25A22 SLC2A1 SLC35A2 SLC6A1 SLC9A6 SMC1A SPTAN1 ST3GAL3 STXBP1 SYNGAP1 SYNJ1 SZT2 TARS2 TBC1D24 TBCD TK2 TPP1 UBA5 UBE3A UGDH UGP2 VAMP2 VARS2 WARS2 WDR45 WWOX YIF1B YWHAG
